Gene lists read by software from the paper's tables and supplementary files (Rummagene). Names were converted to human gene symbols, whatever the organism studied; row order is not kept.

Genes (8): RPS18 RPS15 RPS21 RPS19 RPS13 RPS17 RPS20 RPS16
Column: SC-016-D5SC06852E-s001.pdf-0-S11

Paper: PMC12580956
